Gene lists read by software from the paper's tables and supplementary files (Rummagene). Names were converted to human gene symbols, whatever the organism studied; row order is not kept.

Genes (11): RPS13 RPS18 RPS5 RPS24 RPS15 RPS21 RPS23 RPS19 RPS16 RPS17 RPS20
Column: 12889_2014_7077_MOESM1_ESM.pdf-14-S25
Caption: trials registry (clinicaltrials.gov). All sources were searched from the date of inception to May 20**1**  Additional file 1: Search strategy.(PDF 521 KB)

Paper: PMC4177699
